Paper: PMC3057002
Source: Rummagene, which extracts columns of genes from supplementary tables. Genes are given as human symbols even where the study used another organism, and not in the table's order.

Column: 439_2010_939_MOESM1_ESM.doc-0-Gene
Caption: Supplementary material 1 (DOC 519 kb)
Genes (11): KITLG, HERC2, ASIP, IRF4, SLC45A2, OCA2, TYR, SLC24A4, TPCN2, TYRP1, EXOC2

Column: 439_2010_939_MOESM1_ESM.doc-1-Unnamed_1
Caption: Supplementary material 1 (DOC 519 kb)
Genes (12): TYR, MC1R, TPCN2, KITLG, HERC2, IRF4, SLC24A4, SLC45A2, ASIP, OCA2, EXOC2, TYRP1
